Gene lists read by software from the paper's tables and supplementary files (Rummagene). Names were converted to human gene symbols, whatever the organism studied; row order is not kept.

Genes (70): PLEKHA1, BBS9, CFHR4, CACNA1F, CTDP1, KIF21A, PLA2G6, EYS, VEGFA, PEX1, CDH23, MAGI1, TMEM216, SLC26A1, GSN, LOXHD1, TCF7L2, FGFR2, CNGB1, OTX2, PROM1, OPTN, CASK, ACE, FANCA, ATXN7, BCOR, SEMA4A, RGR, AHI1, DMD, CRB1, MAK, SLC4A11, VCAN, PCDH15, MYO7A, NR4A3, CLRN1, TP63, AIPL1, DHDDS, PDE6B, FGFR1, C2, TCF4, TLR4, PEX2, FGFR3, NPHP1, POMT1, WT1, PRKRA, CERKL, TRPM1, EYA1, SOD2, BFSP1, TREX1, IMPDH1, BMP4, WHRN, RBBP8, CLN3, COL11A1, OPA1, RIMS1, STRA6, TFAP2A, PAX2
Column: pone.0140684.s004.xlsx-Sheet5-Unnamed_55
Caption: Some of the Raw data can be downloaded at the website http://pan.baidu.com/share/link?shareid=1352816587&uk=2132102424.(XLSX)  Click here for additional data file

Genes (38): FGFR1, NPHP1, WT1, CLN3, TCF4, PROM1, EYA1, PAX2, POMT1, OPTN, BFSP1, SEMA4A, BBS9, BCOR, OTX2, OPA1, COL11A1, STRA6, TCF7L2, PCDH15, GSN, VCAN, CRB1, DMD, FGFR2, IMPDH1, VEGFA, CERKL, KIF21A, CDH23, AIPL1, TRPM1, AHI1, PEX2, DHDDS, LOXHD1, RIMS1, C2
Column: pone.0140684.s004.xlsx-Sheet5-Unnamed_60
Caption: Some of the Raw data can be downloaded at the website http://pan.baidu.com/share/link?shareid=1352816587&uk=2132102424.(XLSX)  Click here for additional data file

Genes (23): PCDH15, TCF4, BFSP1, AIPL1, FGFR2, PROM1, GSN, PAX2, WT1, POMT1, C2, CDH23, IMPDH1, RIMS1, TCF7L2, CERKL, CLN3, OTX2, OPA1, VEGFA, FGFR1, STRA6, DMD
Column: pone.0140684.s004.xlsx-Sheet5-Unnamed_65
Caption: Some of the Raw data can be downloaded at the website http://pan.baidu.com/share/link?shareid=1352816587&uk=2132102424.(XLSX)  Click here for additional data file

Genes (15): IMPDH1, VEGFA, FGFR1, GSN, CLN3, RIMS1, OPA1, TCF7L2, FGFR2, PROM1, PCDH15, DMD, STRA6, AIPL1, TCF4
Column: pone.0140684.s004.xlsx-Sheet5-Unnamed_70
Caption: Some of the Raw data can be downloaded at the website http://pan.baidu.com/share/link?shareid=1352816587&uk=2132102424.(XLSX)  Click here for additional data file

Genes (12): FGFR2, OPA1, TCF7L2, AIPL1, IMPDH1, TCF4, PCDH15, DMD, STRA6, PROM1, VEGFA, GSN
Column: pone.0140684.s004.xlsx-Sheet5-Unnamed_75
Caption: Some of the Raw data can be downloaded at the website http://pan.baidu.com/share/link?shareid=1352816587&uk=2132102424.(XLSX)  Click here for additional data file

Genes (9): FGFR2, AIPL1, VEGFA, TCF4, DMD, PCDH15, OPA1, GSN, TCF7L2
Column: pone.0140684.s004.xlsx-Sheet5-Unnamed_80
Caption: Some of the Raw data can be downloaded at the website http://pan.baidu.com/share/link?shareid=1352816587&uk=2132102424.(XLSX)  Click here for additional data file

Genes (6): DMD, TCF4, VEGFA, FGFR2, TCF7L2, GSN
Column: pone.0140684.s004.xlsx-Sheet5-Unnamed_85; pone.0140684.s004.xlsx-Sheet6-Unnamed_87
Caption: Some of the Raw data can be downloaded at the website http://pan.baidu.com/share/link?shareid=1352816587&uk=2132102424.(XLSX)  Click here for additional data file

Genes (5): TCF7L2, GSN, TCF4, FGFR2, DMD
Column: pone.0140684.s004.xlsx-Sheet5-Unnamed_90; pone.0140684.s004.xlsx-Sheet6-Unnamed_92
Caption: Some of the Raw data can be downloaded at the website http://pan.baidu.com/share/link?shareid=1352816587&uk=2132102424.(XLSX)  Click here for additional data file

Genes (457): FSCN1, DHDDS, SIX5, TRIM32, NR4A3, HSPA5, IMPG1, ALDH18A1, LARGE1, GKN1, SLC24A1, MYO7A, CDHR1, KRT16, NEFH, HMX1, GLI2, HTT, FTL, CNGA3, VSX1, HADHA, BCOR, FSCN2, PDE6B, ABCA3, INPP5E, NUB1, GNPAT, PEX1, PRODH, TGFBI, SLC25A15, ATXN1, CRYGB, BBS10, PIKFYVE, FGFR2, IDH2, GRN, COL2A1, RPGRIP1, CRYBA4, NAT2, TAF15, EYS, GSTM1, PDE6A, RGL4, KLHL41, SCP2, PANK2, CC2D2A, NR2E3, EVC, CAPN15, CRB1, RIMS1, C2, BFSP1, PCDH15, PQBP1, SQSTM1, NPHP3, SLC45A1, SPG7, POMGNT1, ATXN7, PLA2G6, EPHA2, ERCC6, KCNQ2, CHMP2B, EFEMP1, PAX2, CDKN2B, RGS9BP, LAMA2, NHS, SOD2, SLC7A14, ANG, GAD1, HARS1, ADGRV1, WDR19, ABCA4, IMPDH1, GFER, COL9A1, DOK7, PLA2G5, VCAN, SIL1, LCA5, KCNV2, COMT, OCA2, COL4A1, RBBP8, MMP9, CLRN1, SLC19A2, TLR4, CHMP4B, AIRE, ZFYVE27, ERBB4, WRN, COA8, CFHR4, PROC, NINL, NPHP1, CRYGD, COL7A1, PITX3, NDUFV2, NAA16, MAN2B1, COL4A3, NAT8, GAA, TSPAN12, PRPH2, GJB2, USH2A, GNAT2, TREX1, HMCN1, BEST1, LCAT, ATP1A2, HTRA1, CDH23, CASR, RP1, ZSWIM4, IGHMBP2, TUBGCP6, ZFYVE26, CFH, SNIP1, ADAMTSL4, VEGFA, SYNE1, RAB3GAP1, RP1L1, MFRP, MAN1B1, TGM1, TMEM67, ELOVL4, FRMD7, CRYBB2, SLC16A12, FBLN5, ATP1B4, ASAH1, TULP1, WT1, CNGB3, POMT2, OPTN, TFAP2A, ABCB6, RPE65, CDH3, CDH15, SEMA4A, SETX, TCF4, CTSA, CBS, CTDP1, CYP1B1, CSN3, CEP290, AIFM1, RBP3, SLC38A1, RGR, KRT3, PMPCA, FTO, PEX16, TDRD7, FLNC, PHYH, MAGI1, MATR3, ROM1, C1QTNF5, BMP4, GGCX, GNAT1, PRPF8, BBS1, LDB3, ATM, PRKRA, MYH14, OPA1, PLEC, ACE, COL18A1, ATP11C, FGD4, SIX6, GUCA1B, MAP7D3, CACNA1A, PRSS56, RECQL4, CRYBB3, SLC2A1, MAPT, FANCA, PCARE, POU3F4, LAMP2, FLVCR1, LTBP2, MMP1, PON3, WHR1, WDR36, B3GLCT, TRPM1, OAT, MC1R, CABP4, CRYAA, TUBB3, KLHL40, VCP, ALDH3A2, CA4, CNNM4, RPGR, CACNA1H, ACADS, PON1, MVK, C9orf72, CNBP, NOTCH3, IFNGR1, BBS4, SLC26A1, CCDC28B, ESR1, CNGB1, GPR179, BCL10, BBS9, CST3, JAG1, PEX6, EZR, GDF3, COL8A2, PFN1, KIF1A, MYOC, ENPP1, CFHR3, CRYBA1, ACADSB, DOCK6, TRPV4, MERTK, MTTP, C19orf12, SALL4, TMEM216, PEX5L, COL9A3, CX3CR1, OPA3, SPG11, SLC4A11, ALS2, SREBF2, LRP2, ALOX12B, KLHL7, GJB1, ARID1A, CLN3, COL11A1, HPS1, BBS2, INF2, RDH12, KCNJ13, IMPG2, FYCO1, AIPL1, HPS3, TP63, MYH2, PROM1, FKRP, EYA1, MBTPS2, APOA1, FOXL2, AGPS, PLEKHA1, BAP1, CFHR1, RAB3GAP2, IGFBP7, FUS, CTNS, RPGRIP1L, PXDN, RDH5, TBP, APOE, CHRNA5, CERKL, OPN1LW, ADAMTS18, PNPLA6, JAM3, TSEN34, RAX, LCT, MLC1, COL6A2, ARMS2, LOXHD1, SRD5A3, TEAD1, SDCCAG8, XRCC1, RYR1, HYCC1, GRK1, DMD, RLBP1, PITPNM3, ATXN2, TRPM7, CACNA2D4, GJA8, KRT12, FGFR3, MYBPC3, MKKS, XYLT1, ARHGEF10, KIF21A, PEX2, XYLT2, WDPCP, LRSAM1, TOPORS, MIPEP, GUCY2D, FIG4, KCNQ1, ERCC2, GJA3, SLC33A1, PNKP, ALOXE3, RBP4, MAK, LRP6, SEC23A, DBH, DMPK, PEX14, STRA6, MCOLN1, WHRN, CHM, CACNA1F, RP9, TIMP3, GDF6, SMOC1, CYP4V2, MYH9, CTSD, GALC, CRX, LRP5, PEX10, CDKN2A, USH1C, FBN1, SPATA7, KRT6A, TACSTD2, SIX3, DHCR7, MTHFR, FOXC1, IDH3B, ITGA7, TMEM237, WFS1, FAM161A, ALMS1, PRPF3, PDZD7, DCDC1, IQCB1, SIGMAR1, ADAMTS10, FOXE3, PDE6C, LMX1B, BFSP2, BRCA2, GCNT2, GSN, ATN1, CFB, UNC13A, NPHP4, SNRNP200, CRYAB, INVS, MITF, MFSD6L, TBC1D24, GRM6, ZNF644, VPS13B, CHRNA7, ADAM9, BBS12, GABRD, SAG, SYNE2, EPG5, SELENON, VLDLR, TCF7L2, CTNND2, POMT1, FKTN, PDE6H, PIP5K1C, AHI1, CNGA1, KRT6B, ABCC6, CHRDL1, NECTIN3, ELP4, ALPK3
Column: pone.0140684.s004.xlsx-Sheet6-Gene_symbol
Caption: Some of the Raw data can be downloaded at the website http://pan.baidu.com/share/link?shareid=1352816587&uk=2132102424.(XLSX)  Click here for additional data file

Genes (443): PITX3, ARID1A, ERCC6, GSN, LAMA2, CSN3, COL7A1, RPE65, ATXN2, PCARE, SIX6, TIMP3, TUBB3, RGL4, TCF7L2, BBS10, OPA1, XYLT2, NPHP1, FTL, ALDH18A1, PEX14, APOE, ZFYVE26, DMPK, OCA2, PITPNM3, CTSD, MERTK, TULP1, LRP5, B3GLCT, ARHGEF10, BBS4, COMT, NR2E3, GRK1, TMEM237, ALOX12B, BCOR, AIPL1, CYP1B1, ESR1, MYH2, HMCN1, LCAT, CX3CR1, CHRNA5, ABCA4, CFHR4, GSTM1, JAG1, ADAMTS18, PON3, MAK, KIF21A, GUCA1B, HPS3, KLHL40, TOPORS, MAP7D3, FUS, AIRE, BMP4, LRP2, MVK, MMP1, NOTCH3, CAPN15, SLC25A15, BBS9, FLVCR1, SPG11, CLRN1, NHS, IQCB1, TEAD1, SLC45A1, BCL10, TRIM32, ATM, FOXE3, BBS12, LRP6, GNAT2, RP1, TGM1, CACNA1A, TRPM1, COL18A1, ACADS, TUBGCP6, HPS1, GDF6, CRYBB2, FYCO1, NPHP4, SDCCAG8, ACADSB, VLDLR, GRM6, PLEC, HSPA5, MITF, CDKN2A, AGPS, SELENON, CNGA3, KRT6B, KCNQ2, ZFYVE27, MYO7A, GDF3, AIFM1, PEX6, BFSP1, SREBF2, TRPM7, EFEMP1, NEFH, PROM1, VPS13B, TBP, IMPDH1, MC1R, ENPP1, PNKP, GPR179, FGFR3, XRCC1, RP1L1, EPG5, OPN1LW, KRT12, KCNV2, COL6A2, SNRNP200, NAT2, PLA2G6, CST3, GAD1, CACNA1H, COL2A1, MYH14, WFS1, CEP290, RAX, SAG, TMEM67, POU3F4, MTHFR, C19orf12, NUB1, CNNM4, SIX5, CTNND2, SLC16A12, CDH23, RPGRIP1L, HADHA, CDH15, TLR4, HTT, PDE6A, SLC4A11, CNGB3, HYCC1, CRYBB3, PIKFYVE, FRMD7, MMP9, ADAMTSL4, ZNF644, GJB2, SALL4, RDH5, DOCK6, PDE6H, RGS9BP, LRSAM1, HMX1, CASR, WHRN, PON1, MKKS, DHDDS, GGCX, PMPCA, SPATA7, RYR1, PEX10, GJB1, SLC33A1, KCNJ13, TP63, FANCA, SEMA4A, CDKN2B, VCAN, GNAT1, MYBPC3, LDB3, TMEM216, IGHMBP2, PEX16, LCA5, CNBP, FBN1, KCNQ1, ADGRV1, FSCN2, LARGE1, SMOC1, BBS2, ERCC2, CACNA1F, APOA1, AHI1, OPTN, PEX2, MLC1, NR4A3, NDUFV2, CNGB1, INPP5E, NAT8, GRN, ATXN1, MAGI1, RDH12, WDPCP, OAT, TGFBI, MCOLN1, CRB1, COL8A2, SQSTM1, EVC, CHM, HTRA1, ATP11C, XYLT1, MAN2B1, WDR36, CRYBA4, PRSS56, SIGMAR1, PROC, MBTPS2, COL9A1, PDE6B, DHCR7, WDR19, SLC24A1, TREX1, C9orf72, INF2, SIL1, RAB3GAP2, PRODH, CACNA2D4, SOD2, LTBP2, FAM161A, PIP5K1C, SCP2, FSCN1, MIPEP, PDZD7, ATP1A2, UNC13A, BFSP2, CRYGB, GJA8, MTTP, SYNE1, TCF4, ALPK3, COL4A1, FOXC1, LAMP2, GCNT2, TBC1D24, VEGFA, GLI2, ADAM9, POMGNT1, PNPLA6, FKTN, SEC23A, POMT2, CC2D2A, INVS, NECTIN3, CRYAA, PDE6C, EYS, IMPG1, GJA3, CBS, KRT6A, ATN1, RBP4, TFAP2A, PLEKHA1, CDH3, FKRP, PAX2, ANG, CTNS, COL4A3, GFER, BAP1, TAF15, KRT16, LMX1B, TDRD7, C2, GAA, FGD4, WRN, SLC7A14, TSPAN12, CHRDL1, IMPG2, GNPAT, LCT, CTSA, MFRP, PXDN, FTO, ERBB4, FIG4, GKN1, ABCC6, ASAH1, VSX1, WT1, NPHP3, PFN1, OPA3, BEST1, MFSD6L, SLC19A2, COA8, SLC2A1, CFHR1, ATP1B4, CFH, MYOC, CCDC28B, SPG7, RP9, CA4, CERKL, SRD5A3, ALMS1, PLA2G5, ZSWIM4, GUCY2D, PRPF3, SLC38A1, ITGA7, ROM1, ALDH3A2, DCDC1, ELOVL4, BRCA2, MYH9, USH1C, PCDH15, CABP4, RAB3GAP1, KLHL41, DOK7, ATXN7, NINL, PRPF8, FLNC, PANK2, CHMP4B, MAPT, RIMS1, POMT1, RLBP1, TRPV4, FGFR2, STRA6, RGR, PHYH, MATR3, PEX1, LOXHD1, CRYBA1, NAA16, KRT3, ACE, ABCA3, ABCB6, EPHA2, CFB, GABRD, COL9A3, USH2A, IDH2, ALOXE3, EYA1, MAN1B1, SETX, TSEN34, FOXL2, RBP3, ARMS2, COL11A1, ALS2, SNIP1, FBLN5, CRYGD, CTDP1, RPGR, CFHR3, RPGRIP1, RECQL4, CHRNA7, CRX, KLHL7, ADAMTS10, WHR1, DMD, PRPH2, TACSTD2, CYP4V2, SIX3, HARS1, PRKRA, DBH, CLN3, CNGA1, SLC26A1, CHMP2B, RBBP8, CDHR1, BBS1
Column: pone.0140684.s004.xlsx-Sheet6-AA_change
Caption: Some of the Raw data can be downloaded at the website http://pan.baidu.com/share/link?shareid=1352816587&uk=2132102424.(XLSX)  Click here for additional data file

Genes (203): FAM161A, PLEKHA1, BMP4, PEX2, DOK7, ERCC2, NR4A3, RAB3GAP1, CFH, COL18A1, CACNA1A, PLA2G6, KCNJ13, KCNQ2, TBP, ATP1B4, CDHR1, CLN3, VLDLR, VSX1, MATR3, ADAMTSL4, INF2, TRIM32, CASR, SMOC1, GJB1, IMPDH1, NECTIN3, TLR4, ALOXE3, CST3, AHI1, COL9A1, PITPNM3, DMPK, CTDP1, OPA1, COL6A2, USH1C, TAF15, RGR, CTSA, VPS13B, CBS, VEGFA, ERBB4, MAPT, POMT1, SIGMAR1, PAX2, MVK, LRSAM1, IMPG1, PLEC, MAGI1, C2, NPHP4, ZFYVE27, MMP1, MYH2, IQCB1, BCOR, PIP5K1C, LARGE1, CDH23, SEMA4A, PRODH, LOXHD1, FANCA, TBC1D24, USH2A, MAP7D3, EYA1, ALS2, TRPV4, PRKRA, MAK, COMT, WT1, KLHL7, SCP2, ESR1, RIMS1, EYS, ANG, LMX1B, TULP1, SLC33A1, STRA6, CTNND2, CERKL, AIPL1, ATN1, EFEMP1, PROM1, MYO7A, TP63, NHS, CNGA3, GAA, PCDH15, SLC26A1, ATXN1, ATXN7, CFHR3, SLC38A1, COL2A1, PEX10, TFAP2A, C9orf72, CNGA1, CFHR4, CNGB1, PEX1, BEST1, GNAT1, ITGA7, TCF7L2, BFSP1, HPS1, LCA5, WHR1, DHCR7, PNPLA6, POMGNT1, BBS9, SIL1, CTNS, C19orf12, TMEM67, MLC1, CX3CR1, CHMP2B, SLC4A11, TREX1, ALDH18A1, KCNQ1, PMPCA, PDE6B, PHYH, FKRP, ACE, SOD2, BBS4, SQSTM1, NUB1, SPG11, LDB3, CNBP, TUBB3, MAN2B1, TRPM1, TOPORS, DHDDS, CACNA1H, ARID1A, TCF4, FUS, FGFR2, WFS1, NPHP1, DMD, NR2E3, LRP5, MYH14, ATP11C, TSEN34, COL11A1, SLC24A1, OPTN, RYR1, CRB1, FSCN2, PEX16, LAMP2, SPATA7, GSN, LAMA2, FKTN, MKKS, VCAN, GGCX, CACNA1F, HARS1, WHRN, RBBP8, INVS, AIFM1, BBS12, TMEM216, ADAMTS10, KIF21A, RPGRIP1L, OAT, CHRDL1, FLNC, RDH5, FGFR3, GAD1, CLRN1, WDPCP, ASAH1
Column: pone.0140684.s004.xlsx-Sheet6-Unnamed_52
Caption: Some of the Raw data can be downloaded at the website http://pan.baidu.com/share/link?shareid=1352816587&uk=2132102424.(XLSX)  Click here for additional data file

Genes (109): AIFM1, IMPDH1, SLC38A1, PROM1, KIF21A, AIPL1, PDE6B, CLN3, LOXHD1, FGFR2, RGR, HARS1, STRA6, INF2, SQSTM1, GSN, PMPCA, CHRDL1, FGFR3, COL11A1, OPTN, TREX1, CTNND2, FKTN, MYO7A, SCP2, OPA1, WHRN, C2, ESR1, CX3CR1, VEGFA, TSEN34, BMP4, NPHP1, CERKL, BCOR, LMX1B, RIMS1, DMPK, CFHR4, TFAP2A, MAGI1, AHI1, WT1, CLRN1, LAMP2, DMD, BFSP1, FUS, TLR4, PLA2G6, PNPLA6, PEX1, BBS9, MAP7D3, SEMA4A, COL6A2, CBS, EYS, POMT1, PRKRA, COMT, CNBP, TCF7L2, ADAMTSL4, SLC4A11, VCAN, SOD2, ATXN7, CNGB1, TRPM1, NR4A3, GAA, FANCA, POMGNT1, LRSAM1, NPHP4, CDH23, VSX1, PLEKHA1, ACE, EYA1, RBBP8, NHS, SIGMAR1, ZFYVE27, PLEC, CACNA1F, TCF4, CRB1, MAK, CTSA, LDB3, MATR3, TRPV4, ITGA7, CTDP1, KLHL7, KCNQ2, PAX2, TMEM216, MYH14, SLC26A1, TP63, PCDH15, C19orf12, PEX2, DHDDS
Column: pone.0140684.s004.xlsx-Sheet6-Unnamed_57
Caption: Some of the Raw data can be downloaded at the website http://pan.baidu.com/share/link?shareid=1352816587&uk=2132102424.(XLSX)  Click here for additional data file

Genes (62): C19orf12, DMPK, SEMA4A, BBS9, PLEC, PAX2, KCNQ2, TCF7L2, PEX2, COL11A1, VEGFA, CLN3, CERKL, HARS1, CX3CR1, SCP2, AHI1, CTNND2, PNPLA6, MATR3, KIF21A, DHDDS, NPHP1, OPTN, RIMS1, AIPL1, TSEN34, C2, FGFR2, TCF4, EYS, POMGNT1, CDH23, EYA1, ADAMTSL4, TRPM1, DMD, SLC38A1, TP63, WT1, PROM1, IMPDH1, BFSP1, ESR1, NHS, POMT1, VSX1, STRA6, COMT, LOXHD1, CRB1, LDB3, LRSAM1, PCDH15, VCAN, ZFYVE27, SIGMAR1, GSN, CNBP, BCOR, OPA1, CHRDL1
Column: pone.0140684.s004.xlsx-Sheet6-Unnamed_62
Caption: Some of the Raw data can be downloaded at the website http://pan.baidu.com/share/link?shareid=1352816587&uk=2132102424.(XLSX)  Click here for additional data file

Genes (35): BFSP1, ZFYVE27, MATR3, PROM1, C19orf12, PLEC, PNPLA6, DMD, EYA1, VEGFA, FGFR2, AIPL1, CERKL, DMPK, CNBP, TP63, OPA1, CDH23, SCP2, POMT1, LDB3, ESR1, WT1, TCF4, RIMS1, KCNQ2, PCDH15, CLN3, C2, PAX2, SLC38A1, IMPDH1, GSN, STRA6, TCF7L2
Column: pone.0140684.s004.xlsx-Sheet6-Unnamed_67
Caption: Some of the Raw data can be downloaded at the website http://pan.baidu.com/share/link?shareid=1352816587&uk=2132102424.(XLSX)  Click here for additional data file

Genes (24): MATR3, FGFR2, EYA1, OPA1, SLC38A1, PROM1, LDB3, TCF7L2, CLN3, AIPL1, RIMS1, IMPDH1, STRA6, TP63, C19orf12, TCF4, DMD, PLEC, DMPK, GSN, PCDH15, ESR1, VEGFA, CNBP
Column: pone.0140684.s004.xlsx-Sheet6-Unnamed_72
Caption: Some of the Raw data can be downloaded at the website http://pan.baidu.com/share/link?shareid=1352816587&uk=2132102424.(XLSX)  Click here for additional data file

Genes (14): DMPK, TCF7L2, STRA6, GSN, PLEC, IMPDH1, TCF4, OPA1, FGFR2, DMD, PROM1, AIPL1, VEGFA, PCDH15
Column: pone.0140684.s004.xlsx-Sheet6-Unnamed_77
Caption: Some of the Raw data can be downloaded at the website http://pan.baidu.com/share/link?shareid=1352816587&uk=2132102424.(XLSX)  Click here for additional data file

Genes (9): OPA1, FGFR2, TCF4, TCF7L2, GSN, PCDH15, VEGFA, PLEC, DMD
Column: pone.0140684.s004.xlsx-Sheet6-Unnamed_82
Caption: Some of the Raw data can be downloaded at the website http://pan.baidu.com/share/link?shareid=1352816587&uk=2132102424.(XLSX)  Click here for additional data file

Paper: PMC4619688 (part 2 of 2)
